Gene lists read by software from the paper's tables and supplementary files (Rummagene). Names were converted to human gene symbols, whatever the organism studied; row order is not kept.

Genes (23): AKAP12, BCL9, CCNG1, CNOT7, CYB5R2, DUSP10, EML1, HES1, LIF, MMP1, PITX2, PPM1D, RARB, RHOB, RNF128, RPA3, SLC43A3, SLITRK2, TLE4, TRIB2, USP47, ZHX2, ZIC1
Column: pone.0026369.s002.docx-0-GENE_SYMBOL
Caption: infection were NF-κB (FDR of 0.228) and PBX1 (FDR of 0.226) (Tables S1 and **S2**)  Genes identified by GSEA as contributing significantly to the assessment of enrichment for the PBX1 binding motif in Type II-induced genes. Gene set enrichment analysis (GSEA) was used to find candidate transcription factors induced upon infection; the reference gene set used was c3.tft.v3.0 from the Molecular Signatures Database (comprised of gene sets predicted on the basis of a common cis-regulatory motif conserved in the human, mouse, rat, and dog genomes). A PBX1 motif was identified as significantly enriched (at the FDR<0.25 level) in genes highly expressed during Type II infection. The subset of genes identified as contributing most significantly to this enrichment are listed in the table by gene symbol, along with their rank in gene list (i.e. the position of the gene in the ranked list of genes), rank metric score (correlated to the fold change of gene expression in Type III vs. Type II infection), and running ES (enrichment score). The running ES here indicates the degree to which the reference gene set is overrepresented at the top or bottom of the ranked list of genes differentially expressed in Type II versus III infection. A negative ES indicates gene set enrichment at the bottom of the list, i.e. among genes more highly expressed during Type II infection.(DOCX)  Click here for additional data file

Genes (11): BMP2K, CD74, GEM, HIVEP1, IL6, NFKBIA, PTGES, REL, SOX5, TNFSF15, UBE2H
Column: pone.0026369.s001.docx-0-GENE_SYMBOL
Caption: during Type II infection were NF-κB (FDR of 0.228) and PBX1 (FDR of 0.226) (**Tables S1**)  Genes identified by GSEA as contributing significantly to the assessment of enrichment for the NF-κB binding motif in Type II-induced genes. Gene set enrichment analysis (GSEA) was used to find candidate transcription factors induced upon infection; the reference gene set used was c3.tft.v3.0 from the Molecular Signatures Database (comprised of gene sets predicted on the basis of a common cis-regulatory motif conserved in the human, mouse, rat, and dog genomes). An NF-κB motif was identified as significantly enriched (at the FDR<0.25 level) in genes highly expressed during Type II infection. The subset of genes identified as contributing most significantly to this enrichment are listed in the table by gene symbol, along with their rank in gene list (i.e. the position of the gene in the ranked list of genes), rank metric score (correlated to the fold change of gene expression in Type III vs. Type II infection), and running ES (enrichment score). The running ES here indicates the degree to which the reference gene set is overrepresented at the top or bottom of the ranked list of genes differentially expressed in Type II versus III infection. A negative ES indicates gene set enrichment at the bottom of the list, i.e. among genes more highly expressed during Type II infection.(DOCX)  Click here for additional data file

Paper: PMC3192797
